Paper: PMC5391029
Gene lists read by software from the paper's tables and supplementary files (Rummagene). Names were converted to human gene symbols, whatever the organism studied; row order is not kept.

Column: pone.0175259.s008.xlsx-Feuil3-Gene_Name
Caption: by deep RNA sequencing comparatively to the cES cells and primary embryonic fibroblasts (CEF) (**S3 File**)  List of differentially expressed genes as revealed by RNA sequencing in primary fibroblasts (CEF), cES cells (cES1 and cES2) and ESCDL1 cells.(XLSX)  Click here for additional data file
Genes (437): PLAC9, APCDD1L, BMPER, AKR1B10, ABHD8, NBL1, NGF, SCARF2, RAMP1, SMOC2, THNSL2, RASL11A, PMP22, NTNG2, DCAKD, CTXN1, LMOD1, AGTR2, TAMALIN, PPDPF, SLCO2B1, KCTD12, ST6GALNAC6, LOXL1, CILP, HPS5, CDKN1A, RNF24, MAF, FKBP10, SLC31A2, RGS14, PHF19, EEPD1, CALHM2, FAM180A, ZNF703, BOC, FHL3, PML, ADAM33, ATRAID, SHD, CMKLR1, PRRX1, CISD3, FNDC5, PRDX6, DDIT4, ISL2, PTGER2, RHOB, RRAD, TEX264, NIBAN2, TIMP2, COLEC10, SLC6A9, ELFN1, CCND3, SFRP4, AADACL2, FZD1, GSTM2, C1QTNF5, BHLHE22, KCNJ12, LRRC61, DHX58, MAFF, GAS1, CX3CL1, CEBPB, PI16, CYP11A1, PTGES, CDKN2A, CCL19, CCN5, SLC35B2, RHOC, NKX6-1, CCL4, LBH, MT3, FAH, TRIM35, MARCHF3, PARP3, RARRES1, AVP, SLC6A7, LCN8, PKIG, FSTL1, TAP1, MYO1D, PRNP, DDR2, CNN2, SLC6A8, OCSTAMP, MAB21L1, SLC16A4, HAND2, MSC, ACVRL1, ELN, RGCC, MT4, GRIA4, TMEM196, SPARC, COL16A1, ADAM8, FN1, SHANK3, NFIC, EVA1B, MFAP2, FOXC2, IL6, ZNF503, TMEM132A, LIPG, ITGA11, VEPH1, SIDT2, SCARB1, ZC3HAV1L, NTM, ITGA8, LAMP5, CSRP2, KANK3, G0S2, SFXN3, PTGS1, SMAP2, KDELR3, IRF9, P4HA3, LAMB2, SH3BP4, GPR61, PGAP6, THBD, AS3MT, GMPPA, EMP1, MOB1A, TMEM158, SPRR2G, ADAMTSL2, STOML1, LCAT, CTSB, CCN2, KIAA1614, MARCHF2, AARSD1, CHRM4, IL4I1, WNT9A, GSG1, ANGPTL4, CLIC2, CAPN14, ADRA1B, COL6A2, CRELD1, CBX6, ADPRH, PROK2, SRA1, TCN2, APOA1, ARPC1B, STMN3, BHLHE40, PCGF2, ADRA2C, CSRP1, TMEM119, MARVELD1, TMEM109, COL1A2, TMED3, HIGD2A, TGFB3, CITED4, ADM, HPGDS, TFPI2, FZD2, TMEM35B, MOB3C, PTPRQ, FXYD6, C1QTNF4, HS6ST1, IL15, KANK4, COL6A3, CEMIP, SHOX, JUND, IRF2BP2, LSP1, RGS3, GREM2, IGFBP7, GALNT5, TUBA4B, COMP, PLXDC1, PDLIM4, MFAP5, ADAMTS2, TNFRSF14, HTR2A, AMN, MPV17, RAB7B, KLF2, BDKRB1, TNFAIP6, CAVIN1, CREB3L1, STBD1, FRMD6, GSTA4, NCALD, DTX2, OTX1, CYP4V2, OLFML3, ARX, DNAJB2, CDKN2C, ENG, COL5A1, GSC2, LSAMP, PLBD2, RAI2, AR, SULT1B1, ZBTB16, PCDHGC3, CSF1, CNPY3, PTX3, AEBP1, PRAM1, TXN, SEMA3D, HOXB3, SCO2, PHGDH, NFKBIA, RGS2, H4C15, C4A, HPCAL1, RUNDC3A, SLC2A6, CLDN5, MYL9, FGF16, SLC2A10, TCTA, RXFP3, NANOS1, CROCC, JMJD8, PLAAT1, PXN, SYNPO, HPX, NKX3-2, CEBPD, SLC1A6, PIK3IP1, MTUS2, HSPB7, CHAC1, TRIM45, LYZ, TMEM61, IGFBP2, OST4, NACAD, LRRC15, GAA, CCN1, OSR1, CRYGS, TGFBI, PHLDA1, SP7, FOXG1, CAPN11, CD40, DPEP1, IFI27L2, SRPX2, SIX1, SLC46A2, NEK10, RASSF1, P3H1, AKR7A2, HIC1, CLCNKB, SPON2, MRPL43, TPP1, TAGLN, POU3F3, DIO3, TMEM140, PLPP2, CDHR4, HNMT, SH3GLB2, TBX15, DYSF, SPHK1, CEBPA, GDF6, RIN3, SHISA4, EPHB1, VGLL3, CCN4, HSPG2, CLMP, ANGPT4, CLU, NT5M, CBFA2T3, DNASE1L3, CHPF2, HSPB1, MRC2, PARM1, IL13RA2, TAP2, TAPBP, NTN4, GHDC, FGF7, LMF2, PRELP, EN1, ACTG2, GLIS2, SERPINF2, SRXN1, SCMH1, XYLT2, ST3GAL2, SMPD1, C1QTNF1, ECE2, CHPF, PAQR5, OSR2, POSTN, GPC4, SMIM3, C1S, HLX, CNPY2, TPM2, SCARA3, ARHGDIG, PRRT3, EGR2, NACC2, CGREF1, CHST3, CHAD, LIF, LGALS1, FTH1, SERF2, OAF, ABHD6, LHFPL6, HPS1, B2M, VASN, ABHD14A, ADAMTS14, FABP4, FOXD1, UNC93B1, WSB2, BHLHE41, FAM20C, TIMP3, INKA1, ISM1, ECM2, GALNT17, ADORA2B, PPIB, ANXA6, PAPPA2, DHRS13, ADGRA2, CERCAM, ALDH3B1, SCARA5, COTL1, SELENOM, HMX1, CHST7, TNIP1, PHLDA2, GPX3, LURAP1, CDON, THY1, DOK2, TLN1, HMOX1, ADAMTS8, COL6A1, ROBO3, DLX6, SERPINF1, SIX2, FOXC1, CYTH1

Column: pone.0175259.s007.xlsx-S2-File-GeneSymbol
Caption: of regulation of immune system process and of regulation of growth for Biological processes (**S2 File**)  Short list of the genes differentially expressed in both the CESC and cES cells following the HMBA treatment.(XLSX)  Click here for additional data file
Genes (50): BCL2L15, MMP27, ARAP3, NCF1, TMEM100, FBLN1, RGS18, LDHA, TNXB, CD74, CFAP36, IRF1, PLPP1, RBP4, PLXDC1, MCOLN2, PLCXD1, MT3, MUC4, TSPAN1, BARX2, CDKN2A, HOXD8, WFDC1, ENPP2, CADPS, MATK, C1QTNF12, INPP5D, TNFSF11, HAS2, HAPLN1, MGAT3, LGALS1, GLRX, CLMP, TMEFF2, PPP1R1C, FAP, CRABP1, F10, ENPEP, AK1, NAPEPLD, ACSL5, DIO3, HS6ST3, TUBAL3, TF, CYP24A1

Column: pone.0175259.s009.docx-0-QRT_PCR_primers
Caption: Biosystems as described [42]. All oligonucleotides (provided by Eurogentec) were designed with Primer 3 (**S1 Table**)  List of oligonucleotides used in real time RT PCR analyses.(DOCX)  Click here for additional data file
Genes (24): SCNN1A, OLFM3, MGAT3, NANOG, KRT15, IGFBP2, ECM2, THBS2, NAPEPLD, ID2, DPT, CCN4, CPM, ATP12A, IRF1, AK1, CDKN2A, FABP4, LCN8, HS6ST3, ARAP3, THBS4, SCD5, LGALS1

Column: pone.0175259.s006.xlsx-S1_File-GeneSymbol
Caption: and Regulation of biological process and Protein modification process for the Biological Process pathways (**S1 File**)  List of all differentially expressed genes with the GO term analysis.(XLSX)  Click here for additional data file
Genes (775): CLDN16, PIK3CD, HNMT, VNN1, GLT8D2, NGF, PON2, ECSCR, CTSV, DPEP2, SFN, FYB1, CFH, FGD3, NMB, HPX, PHACTR3, CARD11, CYP1A1, ENPP2, ACOD1, MEGF10, GDF9, CST7, IGSF5, APOH, PTGER3, AK1, ME3, TMC7, LITAF, LGALS1, MYMK, TNFSF10, DIO3, VCAM1, IL2RG, CPB2, PHKA2, CCL19, REEP1, RGS1, CDKN2A, GUCY2C, CXCR4, PMP2, AFAP1, TMEM108, TSPAN15, LY96, FETUB, BARX2, CSF1R, KCNMB1, LCP2, SUSD4, WNT4, CCN4, DBNDD1, PLAT, ZDHHC7, NELL2, HGD, GSC, APOB, ANK3, CXCL12, FABP5, PXDNL, IGSF11, BMP3, CHRNG, LUM, SYPL2, DUSP26, PTGFRN, GPA33, LGR5, RGS18, ENPP6, ACE, PKIB, CYBB, DHX58, ACBD7, HBEGF, CYP3A4, CYP26A1, TSPAN4, TPD52, BPI, PKD2, IFITM5, ZNFX1, GCH1, AANAT, IGSF6, IL15, FCER1G, ADAMTS15, TMOD1, FGF9, SFRP2, TPD52L1, TLR7, IL16, WNT9A, CFAP36, DOCK8, TFPI2, TSKU, DNMT3B, BBS7, DNAH9, PENK, DSEL, NR4A2, TOM1, DDAH1, HCLS1, MTURN, RGS4, TWIST2, NES, TNFSF13B, LGALSL, ZBTB47, PVALB, CERCAM, LY86, PAQR5, LYZ, DDX4, LRIG3, SNCG, LCN8, TMEM100, ALDOB, DHRS3, LCP1, CFAP251, PSPH, CXCL14, MMP2, G0S2, AUTS2, LMO7, TRABD2A, CASTOR1, ECM2, GSTA3, GAMT, BDNF, SYT6, THBS4, ITGB1BP2, CSDC2, FBLN1, LBH, EDNRA, WNT16, NCF1, DOCK10, DAAM2, F2, RAMP1, SLC16A3, MCCC2, CLEC3B, ACOX2, C1QTNF3, RHBG, AKR1D1, GRTP1, CCBE1, TCF21, CCDC77, SYK, CADPS, HS3ST2, ISM1, CHRD, TCEANC, GNG11, LMOD1, AMPD1, PDPN, SMOC1, CTSK, SYNE1, TMEM45A, UPK3A, STEAP4, NTRK3, MTCL1, MCOLN2, CD80, AK5, NFKBIZ, C8B, ZBTB16, MYH15, RRAD, TXLNB, TRPV2, TNXB, ZNF106, F2RL1, ALX4, VIPR2, ERBB3, FGG, IGFBP2, PML, SCD5, NEFM, BRINP3, FRMD3, IMPA1, CYTL1, SPINK5, MAP6, HOXC10, EVI2B, ALDH1A2, ADORA2B, METRNL, CTHRC1, MMP23B, PTN, CORO2A, HS3ST1, FMNL1, MND1, SLC16A9, NCOA7, PROC, LIMD2, CNN1, NRXN1, ALKAL1, BLK, CRISPLD1, CDH13, HHEX, HGF, LYG2, PODXL, HOPX, LYN, ADAP2, PLA1A, NEFL, PALMD, PSTPIP2, NEXMIF, CAPSL, TSPAN1, SIX1, AKAP12, HOXD8, CUBN, OLFM3, LAMA1, BHLHE23, THBS2, ATP13A4, ANXA1, TNFSF11, ATP1B1, MBL2, CDX2, CYP24A1, ENO3, SOX18, CD48, NMNAT3, PRCP, IRF4, ELN, SERPIND1, SAMD11, VEGFD, PHEX, KLHL6, DYNC2H1, ORM1, ITIH5, FGL1, MAFB, KLF2, KCNK5, LDHA, GCK, PCDH17, PLCXD1, IL6, DEF6, BLVRA, FMOD, EPHA2, CH25H, CAMK4, SALL4, TIPE1, PDCD1, P2RY6, CRABP1, DST, SERPINA10, ABCB11, HPGD, CYP3A7, CRISP2, SOCS2, CHL1, WDHD1, ADGRG6, MOV10, SQOR, IRAG2, EGFL6, IL1R1, CD83, P4HA3, IRF1, EMP1, HEBP2, SPP2, ADH1C, PTER, C7, CARD9, NEGR1, PCDH8, CD72, FGL2, HUNK, GGT5, CRIM1, PTS, SLC51B, LIF, EDN2, ZP2, PLXDC1, CSRP1, SIRT5, CDH5, CD74, MYL4, BST1, CASQ2, SEBOX, AMY2A, PRPS2, BIRC5, NCKIPSD, CYP4V2, IL4I1, MMRN2, CCN2, NANOG, LSAMP, SLC13A4, GRAP, CKM, INHBB, BAIAP2, FN1, OSGIN1, ACTA2, ANGPTL5, MAT1A, PCDH7, GRHPR, CCL20, EDIL3, SVOP, ATP12A, C1QTNF12, TM4SF18, PLXNC1, SCHIP1, DCN, GPT2, LAMA4, VSTM2A, C3, TNFSF15, PODN, SIRPA, OGN, ADORA1, TIMD4, DKK1, GPR174, MACC1, ANKRD22, MATK, PTPN5, TRIM55, MMP7, TSPAN8, SLC10A4, GPX8, MSC, DOK5, CD44, CPM, FABP3, BMP2, COL6A2, PCDH1, GPR22, COL4A2, UNC5C, RBP4, SCGN, KRT5, COL6A1, SASH3, PRR15L, ARHGAP15, DPT, SCX, THRSP, CSF3, APCDD1L, AVPR2, EHHADH, FABP1, USP18, FGF7, FGF12, NCF4, HSD3B7, ARAP3, SDK2, GPR34, DUSP5, SLC25A48, LPL, SNX10, RUNX1T1, SCIN, COL20A1, BTK, ACSL5, TGM4, MIPOL1, C1QTNF7, RDH10, PLAAT1, OAF, ROR1, TF, MFAP2, CLMP, CPXM2, EYA2, MT3, TRANK1, ELF3, SH3BGR, SPON2, CEMIP2, GRP, LAPTM4B, CDKN2B, APLN, SOX9, CCR7, RAMP2, CKMT1A, PTGR1, MYL2, GCHFR, MYL3, MAP1B, CTSS, CYTIP, GALNT17, IFIT5, TFF2, SAMSN1, FHL2, GREM1, DSG4, FUT7, DYNLL1, PASD1, STMN2, SNAI2, PLAC9, NIT1, IFIH1, MYCT1, C3AR1, CHRDL1, MMP27, ARHGEF4, WFDC1, BMPR1B, METTL27, MT4, SYN2, OSTN, ATP6V1G3, IRAG1, TNFRSF11B, RALGAPA2, NMU, HAAO, LPAR6, HMOX1, RAC2, ALOX5AP, C1QTNF2, AP1S3, RNASET2, ATP2C2, IKZF1, FBN2, FES, ZPLD1, TNNC1, AQP9, GLRX, BAALC, ADAMTSL1, PELI2, TP73, ENPEP, XKR9, MMP10, ELOVL4, SLC38A4, GATA5, PPP1R17, IL34, SPP1, TNNT3, CA4, TAC1, KRT15, HSPA2, HYKK, SLC9A9, CD244, UNC45B, CNR1, RIN3, BCL2L15, CSTA, TRIM41, INPP5D, PIK3AP1, MMP9, SLC15A1, LRP8, AMBP, HAS2, AR, GNAI1, SFRP4, NAPEPLD, BOC, PLLP, NFKBIE, ADAMTS17, AHSG, SCN2A, TUBAL3, CYP1B1, MARCO, TRAF3IP2, CSMD2, RASSF5, ANTXR1, ID2, TRABD2B, KCTD14, STYK1, COMT, COL12A1, CIDEC, SCUBE2, COL4A1, CSRP3, NKAIN4, LMO2, ALOX5, HOXD13, SLCO2B1, BMP6, DCX, HEY1, MTAP, HACD1, PDK1, RIPOR2, CX3CL1, MYOG, CITED4, B3GAT2, ALB, KCNIP1, SULT1C3, RUNDC3A, FLT1, SHISAL1, VRTN, GJA5, LRRC17, TMEM156, HPD, CAPN3, GJB1, KIF4A, PLA2G2A, ANGPTL1, DPP4, RPL3L, DOK7, IL13RA2, PTGES, TUSC3, ANKRD9, GJA1, WNT11, LDLRAD3, ELMO1, SLC9A5, SGCE, NR0B2, EHF, SARDH, PTGS2, SYT12, RASD2, HAPLN1, KIF9, NR2F2, EGR1, EGFL7, LEAP2, PIK3R5, MYH11, CNTN4, CRYAB, UGDH, FBN3, SPTSSB, COL1A2, KLF1, CALCA, EDN1, APOA4, GSDMA, VLDLR, EIF2AK2, IL1B, NRROS, FAT2, THBS1, FAH, MYO1F, TMEFF2, ST3GAL1, ENTPD1, CCN5, AGT, LRRC19, MGAT3, PPP1R1C, IFI30, HSD11B1, PLPP1, PRELP, PLA2G10, OASL, MMEL1, RSPO3, CD3D, RGN, PLK3, FBLN2, ZFHX4, PRAG1, COL27A1, HAVCR1, RADIL, SLCO4C1, PARP14, BMP5, FAP, RASD1, GBE1, IRF7, KAZALD1, VDR, CYTH4, RASGRP1, AGPAT2, WIZ, PFKM, MTUS1, SQSTM1, BCO1, C1QTNF6, PIK3R6, CEMIP, F10, SOCS1, CD36, SDC2, TNFRSF11A, AMOTL2, CYP8B1, UPP2, TMCC2, PLCB4, RNF122, EPHX2, CAPN6, ATPAF2, UPB1, CHODL, PDE10A, MX1, AURKA, GALNT5, RPS6KA2, GNMT, HSPB1, PCP4, SCNN1A, SELP, CPA2, ARMC7, CMPK2, NCF2, TMT1A, CA10, PARVG, BIN2, PTPRJ, NKX6-1, RCSD1, CHADL, FABP4, SPECC1, KCNJ5, KCND2, MYOZ2, EPSTI1, PRLH, GGT1, INHBA, SERPINA1, MOXD1, COL14A1, RET, CYGB, CYP2D6, HOMER3, NOG, ADAM22, CYP2C18, INPP4A, STRA6, MPZL2, CCN1, ASB12
